Paper: PMC13713469
Gene lists read by software from the paper's tables and supplementary files (Rummagene). Names were converted to human gene symbols, whatever the organism studied; row order is not kept.

Column: Table1.docx-0-Gene
Genes (6): AKT1, GAPDH, HK1, LDHA, PKM, SLC2A4
